Paper: PMC8775829
Gene lists read by software from the paper's tables and supplementary files (Rummagene). Names were converted to human gene symbols, whatever the organism studied; row order is not kept.

Column: ijms-23-00611.nxml--Unnamed_1
Caption: September 2021. A deep inspection of these articles led to the results presented in **Table 1**  ceRNETs involving lncRNAs from XICmRNAsWNT1neuropilin-2XBP-1PAX5HIF-1ASGK1ROR1WEE1EZH2PXNJAK2ZEB2Notch-1SOD2RING1PAX6ATG7miR-363-3pZEB1TGF-β2Notch1ZEB1, ZEB2STAT3SOX4BDNFSTX17L1CAMbFGF (FGF2)IRS1CREB1ROCK1SP1, MGMTMETCLDN1E2F3ADAM17NEK5RECKTRIB2CDK6mTORRAB16ORC1FusSIX1FOXP3BCL2L2ANLNGINS2MYCBcl-wSmad7SOX6, PTENPDCD4PDK1ZEB1/2O-GlcNAc transferasePIK3CAP21CUL3YAPCDKN1ATLR4SOX-6NOD2CCL16IRF2EGR3IL-12AHMGB3TLR5SIRT1Nav1.7Smurf1NFAT5NLRP3OPNCXCR4MMP-13, ADAMTS5DNMT3AZFPM2AHNAKPTENBACE1Sp1BACH1TIPARPFOXO3IKKβItga5 or KLF4COL1A1HMGB1PDE4DS100BTLR2FOXP2c-FosELNArl2ZEB2,HOXB9, NOB1, YY1RBPJZFXSIVA1AEG-1ALG3c-MetWIF1,PTEN, WNT5AFOXA2SOX7Bcl2l2Fmr1CCND2Twist1CXCR6CDH2HIF-1alfa
Genes (86): ADAM17, AHNAK, ALG3, ANLN, ATG7, BACE1, BACH1, BCL2L2, BDNF, CCL16, CCND2, CDH2, CDK6, CDKN1A, CLDN1, COL1A1, CREB1, CUL3, CXCR4, CXCR6, DNMT3A, E2F3, EGR3, ELN, EZH2, FOXA2, FOXO3, FOXP2, FOXP3, GINS2, HIF1A, HMGB1, HMGB3, IL12A, IRF2, IRS1, JAK2, L1CAM, MET, MTDH, MYC, NEK5, NFAT5, NLRP3, NOD2, NRP2, ORC1, PAX5, PAX6, PDCD4, PDE4D, PDK1, PIK3CA, PTEN, PXN, RAB3D, RBPJ, RECK, RING1, ROCK1, ROR1, S100B, SCN9A, SGK1, SIRT1, SIVA1, SIX1, SOD2, SOX4, SOX7, SPP1, STAT3, STX17, TIPARP, TLR2, TLR4, TLR5, TRIB2, WEE1, WNT1, XBP1, YAP1, ZEB1, ZEB2, ZFPM2, ZFX
